Paper: PMC13506043
Gene lists read by software from the paper's tables and supplementary files (Rummagene). Names were converted to human gene symbols, whatever the organism studied; row order is not kept.

Column: pnas.2617943123.sapp.pdf-4-gene
Genes (46): ADD3, APOBEC3G, ARHGAP15, ARID5B, ARRDC2, CCL4, CCR7, CD4, CST7, CTLA4, CTSW, CXCR6, EFHD2, EMP3, FLT3LG, GIMAP7, GPR183, GYG1, GZMA, GZMK, ICAM2, IFNGR1, IL4I1, INPP4B, ITGB1, ITK, KLF3, KLRG1, LDHB, LITAF, LTB, LYAR, MAF, MATK, NCR3, NKG7, OASL, PRF1, PTPN13, RGS1, RNASET2, SAMHD1, SELL, SLC7A5, TIMP1, TNFRSF4
